Paper: PMC10104878 (part 31 of 99)
Source: Rummagene, which extracts columns of genes from supplementary tables. Genes are given as human symbols even where the study used another organism, and not in the table's order.

Column: 41419_2023_5788_MOESM3_ESM.txt--Unnamed_126
Caption: on five independent GBM expression datasets for all the human TFs [33] (Supplementary Table **S2**)  Supplementary Table S2
Genes (828): PITX3 PAK1IP1 INSL3 BPTF CEL SLC35A4 ZFP90 DNAJB2 UGDH SLC17A1 HNRNPH1 TPD52L3 ALDH3B2 ZNF708 PDIA5 UHMK1 KDELR1 XPO5 RTN4RL1 EIF3L PSMC2 ZNF264 TP53RK EFCAB14 USP26 MUC5B CIMAP1A CLK3 SHD SCAF8 TLR7 MZF1 GAK ATG13 CDK5RAP2 E2F1 FASTKD2 NFATC2IP DEFA5 CDH7 TSPAN15 ZBTB47 CASP10 PIWIL1 TCN2 DNHD1 FATE1 SLC8A2 ARL9 PLEKHG3 AVL9 SAMM50 SAG KANK2 HMGN1 MS4A3 MUC17 SLC34A3 ZNF165 NCR3 CREBBP ABHD14A SCAPER GLDC NOAZFP RBM33 ADCY8 PVRIG NRIP1 GTSF1L NR2C2AP ZNF516 DOT1L USP35 GHSR AK1 CELA2B AS3MT NPFF TTC39C CYP2J2 NUDT21 BCL2L12 SLC22A11 ASCL1 GTPBP4 TNFAIP3 AMELX ERICH1 FJX1 COL6A3 SLC12A9 TMX4 CRYGD PARVG FNDC5 ARPC5 HMX1 PSIP1 ACOT8 CUTC ANGPTL1 SLC5A11 ZNF654 TTF2 ABCB11 HNRNPD CALCR PHF11 MAP4K3 AP3D1 IZUMO2 UBE3A CDC42BPB VPS54 ZNF567 KLRK1 PCED1A ITPR1 PRX DVL2 PTPN14 ASXL3 PEG3 ZNF528 ZNF280A SS18 SPAST BGN ITGA2B ZNF205 NXT2 TBC1D31 MAP2 TTLL3 TRAPPC6B HPSE2 SAMD9L LIPH MTMR2 WSCD1 VEGFA ABLIM3 OSBP2 METTL16 UGT8 PLA2G2F AGO2 RRP12 MGAT1 GLIS1 SHISA2 OMP CLEC12A TASOR2 MYOM1 RAP1GAP RTL6 SLC6A13 CXCR5 PRG2 TEX13B CCDC97 EIF5A CNOT6 MC3R CRX RGS7 KREMEN2 GRK4 STK36 SBK1 VWF IGFBP5 TRIM68 CD52 CTTNBP2 ZNF232 MAGEB2 TRPM3 TFF2 HIVEP1 ZNF324 FBXW7 ADAMTS2 TAB1 FLT4 SMARCC2 TSC2 OR10Z1 DMPK IKZF2 LAMA4 PRPF40A CPEB3 P2RX6 PMEL GUCY2D ZDHHC5 C1orf174 ZNF540 KIAA1755 PNLDC1 DDX17 TMEM132D POLD4 SEC61G STRN CSTF2 STAT6 GID8 HPX RIPK4 PAX5 DNAAF3 SMAD5 SFXN1 AMN RNF7 TNFRSF13C MRPL4 PKN2 CMTR2 TGM3 ERCC8 TBL1XR1 KLHL11 RFXAP KLF14 RNF20 PSG6 NDFIP1 IL31RA KCNA4 KCNK7 ZNF474 NR1H4 PLP2 TNKS C16orf46 SCAMP1 FN1 CDC40 CSF3R FGF22 CELSR1 PDPK1 NYX HOXA6 CIROZ PPP1R14D TAF6L GARIN3 HLA-DMB HRAS TPM2 AP5M1 BTAF1 CTTNBP2NL SLC39A8 GRWD1 TMEM185A SLC25A43 ALDOA POMT1 PRDM4 ELL2 CLDN6 NPC1L1 BPGM LPAR3 COA5 YARS1 SRGAP2 ARHGAP33 TP73 GABRA4 IGF2BP3 SUN5 TGIF2 AVP RUSF1 TMEM131 ZNF573 PFKL ARHGAP27 USP10 NCAPH2 KLK10 LIPT1 RXRG ZKSCAN5 DARS2 TENT5C MPP3 TAF7L AOC3 USP14 MAST3 TAOK1 HS2ST1 KIFAP3 DUOX2 PDGFRA LIMCH1 ASAH2B PRSS22 SUGP2 CLEC1B OR13H1 CXCR3 RPL35A PJA2 HTR3B CEBPG SAMD10 LSM14A IFT57 CHSY1 NLGN4X PMP22 SLC3A2 CRYBB3 GPATCH1 SLC16A9 TSPAN9 ABCG5 ZPR1 ZNF30 ITGB6 FGFBP1 MATR3 RBIS BNIP2 PPP5C IL2RB SERP2 FERMT1 CBX7 FLYWCH1 RPS6KB1 KCNC3 CASZ1 PHAX RPL22L1 TRIM33 ACOT9 ARF1 SNRK METTL4 TRIM25 BICRAL TRIM36 CREBZF MED30 SPDEF TNFAIP6 PER3 NID1 MRS2 C22orf15 SLC7A1 OR52N2 TRIM15 PHKB TNPO1 SEMA6A ARFIP2 SWAP70 MKLN1 AMMECR1L OR10H3 TAAR5 PCDH9 IL25 RPA3 ZMYND11 ZNF275 AIF1 C6orf141 USP47 UGT2B11 KHDRBS1 NUMB ZNF746 ICOSLG CSRP3 CDHR5 CD79A NR1I2 SLC39A6 STRN3 CTSS PSMC6 ESD BCAT1 TAPBP ZNF419 ZSWIM8 RHOD SS18L1 MS4A2 EIF4A2 ZBED2 LTB MISP PDCD7 NMUR1 NOTCH1 HIRA RINT1 ITPKB SH2D1B PLCE1 OR2S2 PDCD11 SOS1 SOCS6 OR10J1 ACTN3 RHOF POSTN CHAF1B RIN3 IL17RC CDA SMR3B CCDC28B MRPL3 IFRD1 THOC1 CD300LB C2CD4C TAF10 HNRNPR DOCK2 MB21D2 SPINK1 TRMT61B MYNN DYRK1B ATXN7L1 PRLH KLF17 CCDC40 HIP1R DDOST SFSWAP YLPM1 LIM2 CLDN9 MTMR7 ANXA7 GFI1 SKI LOXL1 RDH10 F2 NOL11 DEFA4 PACC1 NEBL RMND1 ZEB1 CDK2AP2 STX12 ZBTB18 KAT2B PHLDB1 ATMIN ZNF430 MSC TRIM3 DCTD MAPRE2 GTF3C5 DNASE1 GPR68 EBF2 INO80B RBFOX2 TECTB SRRM2 NANS KCNMB2 GNAO1 SLC6A15 SMYD1 OSBPL10 PTGFRN DROSHA TYW1 PLVAP MGAT5B MGME1 ACTR1B TBX15 FRMD8 RNF139 SAFB TMEM255B KCNB2 VEZF1 SOX6 SSBP4 ACSL1 CTSL ZBTB43 UPF1 ADRA1D FOXN1 APOL5 ZC3H11A REXO2 FKBP8 RALGPS1 PLS1 ARL3 PPP2R5A FCER2 LRRC59 CRB1 TLX3 PYGB SYNGAP1 GSG1 MBD1 SYDE1 OVOL1 TGM1 LENG8 FOSL2 IL27RA C5orf15 TMEM140 CDK9 SCNM1 ADNP CLIC5 VN1R1 ZNF479 NME8 GCFC2 RAB33B ZNF200 HSPA9 ARHGEF7 WDR1 RPUSD1 DEDD ZC3H7B KATNAL2 ZBED5 H1-7 SNRNP200 MAP4 THRAP3 PRDM11 ZNF580 MPHOSPH10 SPRR1A CHRDL2 DUSP18 VIPAS39 TUG1 LRRC4C COX20 SLC6A5 TENT4A GAL3ST1 IRF4 PIGR DPH3 CRYZ GPT2 PLAAT3 CSF2 TSGA13 ZNF280C PWP1 LMBR1 TWF1 IGHMBP2 TXNIP ZNF174 ZNF136 TBC1D2B CHIA ITGB5 HIBCH CLCN2 PSME3IP1 PFN2 CCDC70 C2CD3 ZNF91 CLDN3 FAAP24 NOXO1 DENND5A L3MBTL3 GANAB PUM2 MGAT4B PDE9A ZNF326 PIK3R2 MARK2 TIAL1 BBLN GNRH2 PCMTD1 LHX5 ELANE ELP5 MXD1 RBM24 OGA HOXB2 ACSBG1 ETNPPL PCNX1 EPHA8 VPS35 ARMH4 DRAP1 ARTN NR2C1 MAP3K6 YPEL1 PRR18 SPRR4 CA12 PNKP GFAP CAMSAP2 MATN4 CACNG2 GPR52 NPM2 C20orf204 S1PR3 TIGD2 TLE1 OBSL1 TRIM31 HOXC4 ZNF274 RUNX1 GRTP1 NXPH1 CDC42 TMEM156 CSF1 PON2 LCMT2 S100A10 TBL1Y RNF8 MEP1A SPRING1 PAQR9 ETV3 ZNF592 FOXN3 ZNF675 SON DNMT1 FARSB GGPS1 POLE2 ZNF627 SGCB HBZ NUMA1 RAP1B BCL7A P4HA2 ZMIZ1 NT5C1B NUP133 LGR5 ORC4 NOP53 ADRA2C GRM6 ANO9 HOXB9 SEC24B NIPBL RPL23 APBA2 ESRRB ACSBG2 MBD3 PTCHD1 CTSG PKNOX1 RIPK3 MYT1 PAXBP1 TSLIG3C APEX2 RORC ZNF7 SBNO1 ERN1 SLU7 ZP1 LRRC40 SRSF10 LAMC2 VPS16 TLR5 SRGAP3 SFI1 TIGD7 ACCS TENT5A SF3B2 ZNF688 CNTFR ETNK2 TNNT1 PLEK2 JPH1 HCST TRHDE CCL21 SLAMF8 CDC42EP5 LIF PLPP5 NGLY1 SSTR1 INTS3 BPIFA1 RASGRP3 RBM5 FCHO2 CLCN7 EVX1 ZNF790 SLC14A2 PATZ1 TOPBP1 STAG2 BAZ1A ZNHIT6 RHOBTB3 TPP1 DOCK9 LTK S100A6 SLC20A2 NPPA E2F4 CACNA1I GXYLT2 ACTR10 WDR5B PTPA SLC17A4 CFAP68 METTL13 GZMM AKT2 PLAUR ALPL ZNF395 MTFP1 POLR3G ZHX3 ZNF862 MTX3 RNF13 GALK1 DIS3L2 IGF1 ZNF318 COPA CD19 UBA7 KRT76 ZNF444 TAF1C CLIC1 TMEM186 STK32A TP53I13 ABCC5 ATP13A5 FGL1 PRRC2A DLL1 TMEM150A DCUN1D1 ARID4A NR1D2 TMEM62 ARMCX4 FAM114A2 ZNF529 CPB2 F10 NOL4 ZNF582 KCNG2 NAB1 RNF2 PLP1 ZNF700 NDUFAF1 DYNLT1 HTRA2 SUPT3H DMWD ZNF146 CATSPERQ NRL TSHZ1 RASSF1 ZNF599 CEP68 WDR33 TUBA1B NFIX FBXL12

Column: 41419_2023_5788_MOESM3_ESM.txt--Unnamed_127
Caption: on five independent GBM expression datasets for all the human TFs [33] (Supplementary Table **S2**)  Supplementary Table S2
Genes (833): HR NR5A2 PHF21B ECM2 GHR CNGA1 ITPR3 TSACC MYH13 CST1 SLC28A2 DNAJC27 PIGC SGSM1 CASR CNP CXCR6 CACNG2 SMOX CLSTN1 HTRA2 NOL4L DOK1 SCN3A REST DELE1 EVX1 SOX2 CMA1 PON1 MOB1B CEP170 UBR4 PLTP PMPCB ITPRID2 NEUROD6 ITGA2B RDH14 ZNF512 USP6 SLC26A11 LACRT ACTL6A FAM117B AMN1 NKAPD1 PTPRN2 OR2J2 RPS15A YPEL4 USP3 SEMA4G TULP3 MIB2 ING1 CSNK1G2 OR1C1 GP9 FKBP6 PLK3 MTBP SPAM1 MSL1 TRIM10 MAGEA4 UNC13C ZNF652 BRF1 FNDC8 METTL9 CRMP1 NPRL3 HSPBP1 HINT3 ZNF280D CCL20 DAPK3 BUB1 PRKACA SETD6 HEATR1 PSPN MAP3K2 FSTL3 KLHL24 DCST1 TMEM39A CASK SAP18 AMELX KMT5B WDR48 SMAD5 CACNG1 KRT83 GSE1 KIF21A CARD14 LACTB NOL11 ETS2 SERPINB6 PADI4 KLK13 MAS1 EVPL ABCE1 ZMPSTE24 HIVEP2 CD79B PRKCH DDX20 MAGEH1 SLX4IP TMEM79 DCAF10 MOCS1 COPS7B MYBPC1 FOXI1 TMED8 USP37 HSF2 TRPC3 CFAP95 SLC44A4 UBAP2 FHL1 PYCR3 HSP90AB1 ETF1 UBAP2L PANK2 RNF115 SWAP70 ZC4H2 PTPN23 MANF IGF2BP3 VASH1 RANBP17 ZNF134 TONSL RBM12 CCDC24 GP6 TFR2 ZNF823 RREB1 CDHR5 ALDH3B2 YTHDF2 TDRKH ZFHX4 PKN1 FAM131B ZMIZ1 ELP3 HEYL ATP9A MARVELD1 ARID3A SLC6A17 CAMSAP2 SEC23IP SORBS3 ADAMTS6 ZNF660 RAB20 PIN4 PRICKLE4 NUP160 STATH PTGER1 GHRHR SLC35E4 KCNN2 GRK2 FBXL17 WDR74 MYO9B ACSL1 PFDN2 CTDSPL SPRYD7 STT3A OSBPL7 SLC6A4 CDC25C LRRC34 RBP5 CABIN1 FTCD FAM181A ZNF785 FAM20B CFAP410 LCN1 C1QTNF1 BPHL IL3 OVOL1 MMP7 LRFN1 JCAD ZNF320 GPX8 ZNF302 SUPT7L IFNLR1 UBE3A NFYC GH2 TCAF1 HNRNPH3 AURKA CYBA FKBP8 VPS37A DDX24 CEP135 IGFALS ZNF319 PCBD2 SHC2 DSG3 PCDHB10 CRYGA CCL22 CCDC120 NDUFS6 GUCA2A GAMT TRIP6 MAPK7 KLHL20 WDR45 GRINA GPR31 MSS51 ADGRA2 IRF2BP2 HLA-DPA1 MAP2K7 TIGD1 NOX1 SOX3 IBSP SPINT1 NHLH2 ZCCHC14 UAP1L1 FGL2 FBXL12 DAB2 MMEL1 TARDBP DOT1L TEX13B DNAJC28 SOCS6 GUCA1B LTA4H MTAP RHAG SYNRG WWTR1 GLT8D1 CEP290 BRMS1 PNN TIA1 SLC4A1AP RAD1 TUB TRIM46 SOX15 AQP5 PAX1 CPN2 ZNF230 YY1 TPSD1 NDUFV2 ATP2C2 MOV10 UCN3 SAPCD2 RPL36 MSANTD2 UBA7 RBP7 MAP4K5 IL12RB2 STRAP TAS2R10 IVD CD37 ZNF670 PRPF39 VWA7 KRT6B ODF2L CLIP2 CMTM3 NOL7 AGER EPB41 GARIN3 RDH8 GTF2A1L MLLT1 RAB18 SHD TOGARAM1 NEU3 PDIA5 C12orf43 HAUS5 C1orf116 POLR3K RO60 MTERF1 TCF7L2 IFT52 MFAP1 CRHR1 CEBPZ COL13A1 TREM1 CXCL10 ZNF117 RPS6KA6 KLK11 ZNF532 SLC13A2 C20orf144 ANKRD13B ZAN UHMK1 MYL3 BLTP1 MYH3 DKK1 CHD7 BPTF FRMD4B PTPN21 PLG PDIA6 POU4F1 PLA2G4B OR2H2 RTCA UBE2I ATP4A AP1B1 ADORA2A PKD1 BEX5 CRBN NFATC3 ADH1C MAFF RBP1 PPP3CB SACK1E OSBPL3 RGS5 ABCA6 SLC7A3 NTRK1 TM7SF2 CD3E KLK10 CDCA7L ATP8A1 DYRK1B EPHX3 ANGPTL7 RPAIN CLEC5A POF1B OR10C1 B3GAT3 RPRD2 SLC18A3 PLOD2 TGM2 ADGRG3 DGKA AFF4 IRF3 VEZF1 CD1C CA9 COMTD1 GNA11 ENSA DIRAS1 MBD5 SUGP2 ANXA9 TMPRSS6 EHMT1 MATK CFB DEXI AKAP3 CELF6 ARF4 VPS26C SCAMP4 ZNF678 KLRG1 POMT1 MYH10 EIPR1 MTRF1L ATAT1 KCNH4 MNX1 WRN ZNF19 TXK ZNF20 IGFBP2 CST8 SPDEF TGFBI DAW1 ZNF662 PRRX2 CDV3 INSL3 MROH2B RNF139 TATDN3 ATG16L1 TNPO1 EPB41L4A ZC3H18 ZNF280C DNASE2 KDM2B CTNNAL1 NCOR1 TSLIG3C RHOT1 ANKRD13D ARSJ G3BP2 RPP30 ADNP2 DEFB1 UST CCND2 TMEM158 CLVS1 SFRP4 POLM BTAF1 KCTD13 INTS2 MEP1B PCDHGC3 SYNE2 STIL ZNF287 PPAN SLC43A3 KCNB1 RNPC3 PAX7 HMG20A TMT1B IGDCC3 FSCN3 CHRNA2 CSRP2 SLC22A6 ZNF492 TOMM40 REG3A NPHP1 DRC4 NODAL ZBTB16 SMG1 HPS5 IKBKE NSUN3 P2RX7 MORN1 NKTR ACD UBN2 MCHR1 SLC30A3 DMWD TRIP13 PTCD3 ZNF347 MGAT3 BACE1 RP9 SFPQ NUP133 LHX9 PCDHGA3 TBX1 S100A7 HDAC3 PPP1R3F SLC24A1 CCDC8 LETM1 AMN CREBRF FFAR2 HAP1 ZNF524 CEP70 MAPK11 ZRANB1 OR10J1 FLRT1 ITGA5 DCSTAMP LHX3 ITGB6 RPS11 RASSF9 MYOZ3 ACTL8 SIGLEC6 FOXO1 VIPAS39 PIK3R1 PIAS2 BRME1 CCT6A CASZ1 RRP1 IGL DAGLA CCL1 SERPINI2 DIAPH1 MUC2 ATAD2 C8B RPL37A GIGYF2 ARHGEF10L UBR3 MYBPC2 LYRM7 TMEM175 USP34 RBM33 TUBB6 TOM1 EEF2 BRIP1 WDCP BTBD2 NELFA UBE2J1 FBXO24 NUP205 MUC4 SMYD2 DDX10 TRPA1 RNF40 RBMX2 ZNF264 IL18 MXD4 OR2W3 POU6F1 PTHLH ANO10 GNAI1 HSPA8 OPRD1 VASP MLC1 FCHSD2 UNC93A LDAH ZNF346 NUDT5 C5orf22 LPIN1 C2orf42 ACOT9 CENPK PRP4K CAVIN1 LRRK1 FASTKD3 TCF25 PODN LOXL2 CDK17 GPR32 CA6 ZSCAN4 SRSF4 KCTD15 GNAT2 EDC4 KSR1 MMP24 LRRC4 DHX15 CERS6 GIPR USP42 SLC22A2 TRPM2 MUC16 WDR37 WDR6 PRDM11 ICA1L PITPNM3 LIAS L3MBTL1 PPP6R1 RAB25 KHSRP SUPV3L1 NOM1 PSIP1 FGF13 ZNF639 MCL1 MAP4K1 FILIP1L SLC22A8 DNAJC1 TCF12 ARHGEF26 NUP54 TRAF6 IFI44 AKT3 RGS14 THOC6 TRABD DUSP21 PPP2R5C HECW2 TLR8 WBP4 KAT2B LBX1 SS18L1 SLC26A6 FIGN COX6C TMED10 GABRA5 TRIM24 RPS6KA2 SUGP1 ZNF74 KHDC4 MTERF3 TSR1 ZNF627 LHFPL6 DVL1 OR13F1 VMP1 NEK9 HS3ST1 CTF1 PAF1 TCF7 ITGA11 SASS6 CYP2B6 SECISBP2 SELENOT PTGDR LRRC56 MPPED1 KIF21B DEFA6 VN1R5 SLC34A3 PPP1R15A GFOD2 CACNA1I RAPGEFL1 MARK1 RGP1 PRRC2C PPP6R3 JAK1 NR2F6 CRH TCF4 CALCOCO1 MIER3 HNRNPA0 NAT14 GAST OTUD4 MYOG TLX2 RAP2B GNPTAB CELA2B DMAC2 LRRC57 RSF1 GNPAT DIDO1 ORAI3 SETD9 EPYC ADRB1 CDH10 QTGAL RTTN TLX3 DNM2 TENT2 ATP6V1G2 RGS1 PPP1R8 TRIAP1 PNISR IVL IRF2BP1 PCDHA10 TRIM5 DCN YIPF6 MEI1 RAB11B TRIM56 METAP2 CDK2AP2 OR6C4 NEGR1 ZNF292 CSE1L CDKL5 LRFN5 C20orf141 CD109 CLDN6 OR3A3 ANKIB1 ANGPT2 ZNF175 MEGF9 KBTBD4 BCL6 GNG12 AOAH POLD3 IGSF3 POLL MUC6 SAXO6 ZNF500 MATCAP2 SMG6 LRRC8E NLRP10 CA5B TAF8 CROCC TAAR2 KIF12 RBM15 SLC39A11 ZNF404 TXNRD2 TMEM266 MRPL3 MAPRE1 TPSG1 ATG13 BRPF1 ORC5 THAP9 IGF2BP2 KRT38 KDM5C TRIM33 PSMA7 MICB CREBBP SGCA SCAI CLEC10A ZSWIM8 TRPS1 SLC26A1 SRI MROH2A EML4 ZNF431 NOTCH1 ZCCHC18 ITPR2 TRPM1 JAK3 NALF2 PLD3 ZBED3 TAF6L IL23R ZNF136 PDE9A SLC25A37 LPAR3 PAX3 SORBS1 DLX4 ZNF219 ZNF821 CPOX DEPDC1

Column: 41419_2023_5788_MOESM3_ESM.txt--Unnamed_128
Caption: on five independent GBM expression datasets for all the human TFs [33] (Supplementary Table **S2**)  Supplementary Table S2
Genes (828): WAC ALDH1B1 ZNF18 IFIT5 KAT7 NELL1 FBXO5 WIPF2 LARP1 FOXP3 TLK1 GPC6 CLCNKB ABHD17B ARMCX5 MALSU1 INTS9 JAKMIP3 PDGFRB SCNN1A CA9 C19orf12 POLR3E TMT1B MTRFR TYSND1 CLEC4A DPP8 RAI1 LAMA4 TEX10 SLC22A7 ZBTB44 FXYD3 SLC16A5 PRKD1 MOCS1 CSNK2A3 SH2D3C LIN7B PPP1R3E PPP1R3D RTP4 UBE4A ZC3H12C GLI1 DOCK2 ACSS1 ZNF681 LIN37 EPB41L4A C4orf46 IL1R2 LIN7C RPRD2 CLCN7 OGFR TCERG1 ATP10D HDAC2 PLA2G3 COL26A1 ARRDC3 PXN P2RY11 DCSTAMP TBPL1 RDH11 RBM10 IL13 PKN1 MAGEH1 PREB MCEMP1 SQOR CCT5 ZMYND8 PRB2 P2RX6 ARHGAP9 CCNP PSRC1 ADD2 ZNF672 NCR3 MYOM3 KLK2 CDC23 B4GALT1 THOC2 LANCL1 SNX13 GKAP1 CUX1 BCKDHA KLHL4 ZNF416 PLAAT2 SEMA4G RPS14 NSMF LNPEP APEX1 TES YTHDC1 RNF2 SMG1 OR4D2 AMH NEK9 DPH3 HHLA2 KIAA0319L TNPO3 OPTC KCNAB2 ERAL1 APBB3 ZNF155 SULT1E1 GDF3 FCER2 EGR4 RGS9 PLRG1 APOC4 CBLB CA7 AP3M1 SYCP2 CAV3 FRY OPA3 DGCR8 FERMT2 PMFBP1 DELE1 KLRC3 AKAP13 OBI1 CDH15 GARIN4 HAT1 SLC15A2 POLL SORBS1 GFUS SYF2 SLC25A5 PCDH1 PPP1R21 CYP27A1 NRBP1 LRRC63 RANBP10 PORCN MTHFS CD70 CYP2A6 COL4A1 PPP4R1 TOMM40 KCNJ5 OR2J3 ENOSF1 VIPR2 ZNF281 MSI1 PPIF RAVER2 CHEK2 UBA1 SEH1L SOX12 CAVIN2 ICE1 KISS1 RBBP4 CMTM1 ZSCAN21 POU4F2 KLHL20 PPARGC1B TTC22 SIGLEC7 ZSCAN31 OSBP2 HDC CEP83 ZNF493 GTPBP2 SENP7 CLDN7 SAGE1 CBX1 ABCC2 PTP4A1 HOXA6 DGKG DR1 BLID XKR6 MYH9 DUX1 PRKCD OR10H3 SDCBP LRP4 FKBP1A PCGF2 BHLHE23 VASN SMUG1 CALR AZU1 SPN KIF4A ZBTB2 FNDC8 ASB1 E2F1 MAGEA4 GRIK1 POLA1 AP2A1 GLMP PRB3 RPGRIP1L SGF29 INTS8 TMEM35A WASF2 NME4 TAF4B ADCY3 AIRE PRPSAP2 CTNNBL1 CXCR6 LITAF RAB26 DVL2 WDR33 ACVRL1 REV1 CNOT4 SHANK2 KIR2DL4 PLCXD3 CACFD1 TSNARE1 DIRAS1 JAK3 ZDHHC11 CACNA1S FUT7 TSPAN19 SLC10A3 BUB1 KRT2 ANO9 CNGB1 CCL1 MSL2 MOAP1 SETD4 CLSTN1 THRA PRKG1 GALNTL5 DHX15 IGBP1 CDK6 SPTBN2 CRYGN MBD3 RC3H1 PTPRS MIDN TIMM17B CALCB DUSP3 CCR3 NDP CCNT1 OR9G4 RHEBL1 RWDD2B RGS14 CAMSAP2 TOP1MT STMN1 EHMT1 ZNF41 RADX TPM4 USP42 NAALADL1 PIGQ PTK2 PEG3 DGKZ TMEM243 CD1B AKAP11 EIF4A1 PHF21B CXXC4 LMAN2L KLHDC7A ZSCAN18 CFAP43 MYNN HMG20A IFRD2 ZNF711 CASKIN2 DACH1 GNL1 TTC27 MITF FASN TPPP3 PM20D1 H2AX POLR2B FBXW11 KRT9 TNK2 C7orf25 CDC25C FUT9 LIFR CAV1 IFNA21 EPG5 GJB3 SPTAN1 MAFA PTDSS2 TMEM18 IVL PLXNB2 KLRB1 MKRN3 EPB41L2 NR2C2 UCKL1 SMARCA2 PACC1 CLK2 KLC4 BRSK2 PCDH8 HAUS1 MUSK OR1D4 C11orf58 PDLIM5 CRHR2 VPS4B UPK1B NADK2 ZNF219 ANXA7 TNRC6A ZEB1 STAU1 ZNF75A ZNF236 ILF3 LAMC1 SLC6A15 STOM DOC2B RXRB FUBP3 FAM32A RPS5 CYP17A1 WDR89 FAM219A PKLR TRMT1 CLEC5A CASP6 DKK3 FOXO3 RPAP2 PPP1R15A MTMR1 VN1R1 BHLHE22 STXBP2 SPIB SIM2 TET2 SKIC3 TMED5 HSPBP1 MYH14 SPX ADNP AKAP8L RPS20 RBCK1 SALL3 AGAP3 TBL1XR1 RYR3 PGLYRP1 MPDU1 TRIM33 HOXB13 CTSE CSK CWC27 IGF2BP3 ABHD16B PRDM2 EN1 GALNT5 UTRN CAPN15 PNMA2 HSBP1 MPL CEACAM4 UPF3A CRX UBE2I ACOT13 CDK3 VPREB3 L3MBTL3 TBC1D24 GARRE1 FCHSD2 PRR16 EGF PSG7 KIAA1755 LXN THBD TGM6 MDGA2 PROSER1 GLT8D1 GABRA3 RAD54L TTLL3 NCAPG SENP3 GAP43 NUP37 BRD10 ADGRG3 GPATCH1 ORMDL2 NOCT EML3 CCL22 CELF2 CEP43 OR2F1 MLYCD USP6 DEK SCGB2A1 ZNF385B MANSC1 RARB SLC7A4 CRYGC SBNO2 EVX1 ARID5B CARNMT1 MROH7 ZNF146 NOS1 ISG20L2 PDIK1L CPEB3 QKI DCAF1 ARL14 ZNF177 HAUS8 GNG13 MTNAP1 ZNF662 OLFML2A SPMIP5 CHML PPP6R1 PAX4 TMEM252 MED20 EFCAB14 ASPG NPHP3 KCMF1 SSTR3 ATXN7L1 GAB1 GJA9 MCC WEE1 IGFBP2 NRP1 CAPRIN2 STIL PCDH9 HOMER1 SEMA4A ZNF420 TUBB6 PPID PFDN4 CAMK4 ZNF551 ALPI FZD8 RTN4RL2 OR2Z1 CASQ2 XIRP1 LARP4 DNM1L AP1M2 HUWE1 ZNF606 SPOCK2 ZNF148 TSN CASR ZNF223 ARF1 SRSF5 YPEL2 NOAZFP SRSF1 UBA7 LILRA4 RNF123 RAVER1 ZDHHC19 MIER2 PCYOX1 NECAP2 RASSF2 ELMO3 DCAF13 MATN1 DPH2 SLC44A1 GNAI2 MS4A4A ERCC5 KRT6A YKT6 ZNF202 ZNF827 MRPS12 GPR135 SKP2 SMCP NOL11 PPP2R2D RUNX1 RARS1 ADH7 FBXL8 JDP2 JUNB MXI1 OR12D3 ZNF211 INPP5E LATS2 LOX INTS7 ZNF280D LHB ERICH3 PLOD2 ABCF3 FIGN RAC1 TOP1 EPO ASPRV1 MSANTD2 TIMP1 MUC3B MLXIPL LAMB4 MALT1 GSTM4 COL15A1 SASS6 NDC80 UCK1 ITGA6 SLC22A1 TMEM154 FASLG TRIM35 DLC1 ZNF654 SLC13A1 FASTKD1 OR4L1 RAD54B EHBP1L1 CDON NPR1 ZNF564 SYN1 KIF21A PDCD1 CLEC4M ZNF467 ATP2A3 ANKRA2 CRAMP1 KAT6B TULP1 ZCCHC4 GOLIM4 TUBE1 KDM2A APBB2 GLIPR2 CACNA1I MAFB OXSM ZNF428 KLF1 GM2A SLC7A9 CTDP1 USP11 ZNF793 FLT4 FMOD IQCF3 ADAM29 MTPAP SMC3 MGA TMPRSS4 LTB ZC3H7B ZNF275 OS9 ZNF664 PIGR BCAP31 WASHC4 ESPL1 FBH1 IL21R UGT8 DOK4 MBTD1 CASKIN1 ACSM1 PPM1D POLR1B RASSF7 GNG8 ASIC2 SELP MB ZSCAN9 CRCP ZBTB11 ZFP37 DENND4C POLR3A APOA1 PCNX4 ABRA ARFGAP1 JADE3 SFXN4 FCSK CRBN OR7A17 HLA-DQB1 NCOA2 NPAT KBTBD4 POU5F2 GLRX3 KLF12 RPS21 MYEOV RAB2A MUC13 PHF6 SATB1 ECHDC2 DKK4 TCEA1 IDI2 TUT4 MX2 POLR3B TRIR KLHL25 SLC35E4 CBARP FOXG1 GASK1A NUP155 RAB38 DCTD ZNF547 RSPH6A MEX3C ZNF629 RUFY3 CHRND NR3C1 SLC9D1 PRR13 BRWD3 SCML2 CDK2AP1 KCNN3 PRG2 MEF2B CNGB3 TRIP4 MFNG TTI2 THOC6 LHX1 ZNF366 AIFM3 PRSS33 VWF TCF7L1 ZBTB35 POU2F1 UBR3 MAPKBP1 CLN3 ZNF136 LLGL1 NOP2 CIZ1 CDHR5 RBM34 SLC7A1 CDC42EP2 OLFM1 ZNF600 CCDC9 DNAI1 NOP56 NUP133 CTPS2 NFYC ZNF823 CEP192 MAGEA11 IFNW1 RPL36 GPR183 TMEM106B SPATA31E1 CEP164 PHACTR2 BRD1 CTF1 UBE2O SPICE1 PDE4C ASIC1 DCAF6 NSL1 RFX7 THRAP3 TTC9 PEX14 CTDSPL2 PPM1G KLK5 MTURN ASPHD2 RO60 ARIH2 KIAA0930 PEX13 DDB2 TG TSG101 TSGA13 HDAC6 SLC6A18 C7orf57 RETN TRIM38 DRD4 GSC2 DPY19L1 DDX21 C9orf50 CNN1 REEP2 MED14 MAP7D2 NCR2 ADSL HCRTR2 ZNF439 CYBB IP6K3 CEP76 RGS12 MTHFD2L CEBPE NRDE2 ZMYM1

Column: 41419_2023_5788_MOESM3_ESM.txt--Unnamed_129
Caption: on five independent GBM expression datasets for all the human TFs [33] (Supplementary Table **S2**)  Supplementary Table S2
Genes (830): FAM171A2 SCHIP1 GPR25 C2orf42 RAB11A LTB4R2 ITPK1 OPHN1 SUGP1 SOSTDC1 SP4 PM20D2 FLNA PTPRA RAB5C CAPN1 RAB6A GPR45 ACSL5 USP39 BRCA1 THSD7A TIMP1 MED4 ENPP7 ARHGAP12 MBIP RFC5 MSH6 RXFP4 ATP6V0A2 PRDM1 REM2 TRO CIAO3 SLC16A14 PRKCG EYA2 PLP2 CENPC SENP7 KCTD15 ZKSCAN8 BNIP2 CHD7 ZFHX4 UNC5B UBE2E1 CREBBP EHMT1 A1CF MED13L CRTC1 TSKS PPP1R12C BSN PALD1 ATP2B2 FOXA2 DENND5A HES6 ATP6V1G2 SMARCA4 SOX21 CHIA EPCAM VMP1 TCF7L1 KCNC2 GRIN1 NMUR1 SMAD5 ZBED5 MRM1 PPY ZNF43 CPD ZNF562 KDELR2 AMN CUBN PPP1R15B PPP4R3A FKRP MGAT4B ALG8 TMEM198 ZNF112 CTRL WDR75 COL10A1 DEFA4 LRCH2 POLR3G CASC3 ZNF512 CAPN10 ALPI LCN1 BARX1 RRN3 NR2C2AP FUCA2 PHF13 USP38 TSKU ALKBH2 ZNF264 TAOK1 ARHGEF10L IL24 VSIG2 HFE ITGB3BP SHOX2 SRPK1 COL11A2 RAD23B SOX12 CSNK1G1 NES ZFP90 RELA MUTYH PATZ1 THRA NNMT CYLC1 LCLAT1 INO80E HNRNPD IFNLR1 HES2 TMEM259 HDC FEV TPSG1 C1orf105 HSPB7 SEMA6B HLA-DQB2 ARHGDIA RAB11B PAF1 EP400 KLK14 CLEC7A UCKL1 ATG14 DUOXA2 MLANA ZCCHC8 KCNA3 TMEM158 ALDOB TBR1 FJX1 APOL1 CDX2 PPEF2 DHX58 BANP WFDC10A GAB1 DPH2 UCN3 MEF2D ZNF34 NPHS2 CSF2 VANGL2 DDX21 FOXP3 CSH2 CDH15 MORC3 WDR20 GIGYF2 MYH13 PTDSS2 OR52B4 HAP1 MED1 SLC5A2 RDX MOCS3 TRPM1 KRT76 SLFNL1 DGCR6L STOX2 IQCF1 MCAT KLF2 RFFL FSCN2 FXYD2 CPLX3 LIN28A ATG13 CDC6 KRT37 AHCYL2 CLDN1 MTO1 SOWAHC NFATC1 SPATA3 CELA2B HTR7 EPHB6 SOAT2 E2F4 SCG3 CA12 KLHDC7A TCERG1 HMX1 PIAS4 DVL3 CYP2A6 ABCA9 ZSCAN16 CLDN23 APOA5 MZF1 CREB1 PIKFYVE LAPTM5 SMAD3 CSMD3 WIPF2 USP34 ALS2 TFDP2 ZBTB7B VTI1A DRP2 ZNF479 ADARB2 PHF14 POLR2B JRK ITPR1 KLHL24 CGAS DPP6 ASCL1 PKNOX1 PPIL2 SLC25A37 PTK2B SAMD14 HDAC11 RCOR3 FCER2 METTL2A LDHA ZNF639 UBE2I MMP1 SYDE1 CLPTM1 WSCD1 CLEC10A CCDC90B OR10H5 OSER1 DRAP1 AIFM3 ZFP14 CD200R1 PHLDB2 PAX8 CADM3 GNA13 CHRNA4 MED12 CDKL5 ZNF813 TFAM GNL3L CPB1 AFAP1L1 CACNB1 CDSN FLOT1 RSAD1 RTL10 NUCB1 PPP6R2 RAB11FIP3 UBE2G2 BID POFUT2 RBFOX2 NKX3-2 HSF2 GALK1 UBN2 STRIP1 PRRG3 EPHB2 NANOGP8 CMTM7 TP53I11 NXT2 TMEM61 CEPT1 INTS12 ENHO UTS2 PITX3 KANK3 NR1D2 VTN GARIN3 SLC23A3 ZNF324 SEC22A MUC1 LSM14B TCF25 DNAJA3 ARVCF PCARE ADAM20 MSL2 CSN2 NAP1L1 NT5DC2 ZNF7 DIABLO IGFBP5 FBXO24 CD248 DROSHA ZNF827 CXCL3 DPF1 SEMA3B ITIH4 ALDH1A1 PITPNM3 LRRC3 CILK1 BDKRB1 CARMIL3 OR2B6 LRPPRC ZNF763 CDH16 ZNF202 CSNK1D SIAH1 SHD ADAMTS5 TYMP KCNK5 CD96 NCBP3 RSPH6A S1PR3 OR2J3 PKD1 SLC7A2 UBE3D CCL23 DDX46 MESD CCL21 MDGA2 SLCO5A1 TAB1 FASLG IL1RAPL1 GGT1 ANGEL1 LRRC14 INTS9 SLC41A2 MSI1 FLYWCH2 SPATA32 TMED7 GRB10 KCNE1 LRGUK ANO6 EEF1A1 SENP5 CAPN9 PKNOX2 AAMP HLA-DOA HLF NF2 GAA BMAL1 CEP250 AVPR1A MAP3K7CL SLC14A2 CST9 CDK9 DPY19L1 SERTAD1 RASSF7 PPP3CC NUP133 SANBR ADNP2 PAX7 DKK4 TPRG1L LHX5 FAM13C TSPAN10 ACSS3 CRB1 TNKS RUNX2 CDK2 COMT RBPJ EPO RAP2B ADARB1 PPP1R2 TRIM13 TOM1 SBF1 TUBA1C IL36A NEU3 PIGW ZNF529 ZNF547 PLEKHH3 HIC1 STX2 REG3A C5orf34 CD58 DYNC1I1 UBR4 ALCAM IRF3 FBXO28 E4F1 WDR74 IGSF9 ENTPD1 SPAM1 ACTRT2 NEDD1 TERF2 MLST8 STON1 HTR3C PEF1 FGF16 SUN5 THAP6 ROBO2 ASPSCR1 BTBD7 NFIL3 LAD1 POLG2 SLC35B1 ADM SYT14 MMP11 APOC3 SMAP1 ZFYVE28 TANC2 KAT2B ZNF160 PAG1 RBM15 JAK2 HDAC5 FOSB GJA4 RHOT1 SDHA VARS1 TMEM182 SORT1 ZNF708 IFT52 ARL8A TNK1 P2RX1 GRK3 DFFB EDDM3A DEK EMX1 SDHC VCAM1 KRT85 DEFB121 GEMIN4 HACD3 XBP1 GSTA4 TEF SAYSD1 YJU2B IFIH1 ANG OR5I1 NOS1 FAXDC2 IL2RA CBLN1 ZNF257 BLTP1 SLC7A1 TNPO2 FAM170B PFKL CCT4 KDR PCDHB7 NSMAF DND1 SLC25A23 GLB1L ACRV1 GTF2F1 NF1 PIBF1 CUEDC1 ANP32E ADAP1 NR0B1 UBR2 DAD1 SF3B4 TTC4 ZNF318 DNAJB9 OR1A2 MYH9 FANCE CSTF3 KLHL20 NFAT5 FCMR PPP1R14D EML3 FAR2 GHSR CELF4 MBOAT1 YWHAQ SLC17A4 NUP42 TAF5L PLCD3 TSTD2 FCN1 DOCK8 IQGAP2 MALSU1 UHMK1 TMPRSS2 EIF5B ARHGAP6 ZNF606 NSD3 AP1G1 LYPD3 SERPINH1 CD5L GLRB BDNF RAET1E HIF3A CNIH4 AIFM1 FBXL18 TOP2A MOSPD3 PPP1CC ANAPC10 HUNK NEIL1 PTS WNT6 TAF11 POT1 FIP1L1 ANKAR JAK3 KLK13 PTX3 NNAT DNMT3A CDHR5 NR2C1 ZC3H18 TRPV6 PRSS55 PSMA5 NFYB ETAA1 ZNF586 ORC2 TGIF1 TNFRSF12A OR7A10 OGG1 PMS1 ZNF660 ZNF362 SGPP1 KNCN SLC25A10 RIPPLY2 APC2 PGBD1 TAF5 EPHA1 TYMS LARP1 PTCD3 TINAGL1 ZNF517 SIRT5 FEM1C ZNF710 C1orf56 PAPPA2 SPHK1 ABHD18 SARDH SERPINB13 ADH1B HMGN4 RASGEF1A ACAD10 SAP18 ZNF490 CIMAP1C DNASE2 PSD3 NAALAD2 PEX14 RNASE4 ASB13 ZNF26 ELANE CYP2A13 SLC50A1 PLXNA4 OARD1 LRRFIP2 KCNJ5 KCNB2 DALRD3 CAV3 DNM3 COPZ1 RNF111 MTRFR ZNF358 ESYT1 MINK1 GTSE1 STIL WRNIP1 PCDH19 SWAP70 CCR4 RAD51 RAD54L TBKBP1 SLCO1A2 OR2B3 ZNF224 DES ZNF148 CD177 ZNF236 WDR89 DNAAF2 OR2J2 ARMCX1 TMEM109 ZNF587 TPTE2 MED21 MTFR1L G2E3 SULT2A1 AQP6 SPMIP8 RAB11FIP2 FLT3 ECD KLK4 LDLR ZSCAN21 GLP1R PNPLA7 TMCO6 ANGPTL7 ZNF662 ZNF419 CHRNE GTF2H1 SS18L1 RXFP3 SIGLEC11 PPP3CB BCL2L2 CNTN5 CXCR3 BBS10 NPAS1 TPR ZNF771 ZDHHC11 PON1 GEMIN7 ZNF501 SPINK5 ARNT RPS24 ADAD2 TRIT1 EVPL ABL2 KMT2A ARPC1B ADH1A HDLBP TUBB6 FERMT3 SLC30A9 MAPK8IP1 GON4L ELAPOR2 GJB3 LIM2 UBE2Q1 KIF23 PHB2 NFRKB ZNF70 EPS15L1 CCDC54 NRP1 BEND3 HOXD11 ETNPPL SMARCA5 GPX5 PIK3CG CEP83 CCL11 C11orf87 RBCK1 EML2 ITPR2 KDM6B NELL1 TARDBP FERMT2 VGLL3 NSD1 ZNF345 ZNF385B TMEM59L CHERP WDCP TSHZ1 SLC37A3 UTP20 DAP KCNT2 HAUS3 KDM8 DNAH7 TRIO SYNE2 SLC6A7 INTS7 SLA2 CFTR TYW5 TRUB2 NOVA1 ZNF518A TCN1 TSSK6 DNTTIP1 GPX8 HES5 GGT5 WNT2 HYCC2 IAH1 NFE2L1 PUM2 UTY HMG20B FCRLB BFSP2 POU2F1 OR6B1 NASP PPP1R8 RIF1 SUPT5H MOB1A SMARCAD1 ZNF649 CARD14 SLC6A1 HTR1B PNMA8A CLEC16A SBNO2 SEC24B

Column: 41419_2023_5788_MOESM3_ESM.txt--Unnamed_130
Caption: on five independent GBM expression datasets for all the human TFs [33] (Supplementary Table **S2**)  Supplementary Table S2
Genes (821): RHEBL1 AMER2 ANO3 BCL7A RPS6KA6 MDGA2 LILRA4 SGSM3 CAPN5 MORN1 CMTR2 CCDC78 C11orf16 TMEM45A WDHD1 PLXNA3 ELOA PRICKLE2 PIGF LAMB1 CCDC70 TUBD1 SURF4 WDR5 ATAD2 RPL14 POU5F1B FRY ORC5 C22orf15 GBX1 ARSK POLR1B HOXB13 YBX2 MICA SP2 SBSPON CDX4 LIPA SLC30A7 ZNF497 UBR3 CCL16 ZNF608 CCDC66 EVC EFEMP2 FBXL12 SAMD15 LEFTY1 PSRC1 VKORC1 SEMA6C WDFY3 ZNF275 NR6A1 RALY MECOM CP CYBA ATF1 DNALI1 PTPN23 TSACC RBM22 AHCY THEMIS2 FOXC2 ZBTB48 RELL2 CLEC16A MPL ZNF197 GAP43 STAG1 CUL4B NOXA1 KNL1 ZNF17 TCL1A NEK6 NACC2 PSMB1 CHERP CHD7 CUBN ZFP82 ZFHX4 ASGR2 CD300A SNTA1 ATG14 PHLDA2 TTPAL FZD9 NABP2 PDE7B DCAF1 KIF2A HHLA1 DEDD2 NFX1 ZNF85 YPEL1 DOCK7 TCF12 WNT7B ACBD5 VEGFB MYL1 COQ8B PHF6 DPT TMEM167B LTF PLPPR2 LRGUK CEACAM7 ZMYM3 PAIP1 KLHL20 PTGDR2 LRIF1 KIF14 PHKG1 HSF2 ADRM1 ABCG5 SNAPC1 PLEKHH3 APOA1 SNRNP27 TYRO3 NSUN3 SMG5 FGD1 PSD2 COMMD10 NBEA ZNF334 PIGW MYH14 CYBC1 ERC1 LIPT1 SMARCC2 TUBGCP4 WEE1 WNK3 RAB14 FGL2 PDCD1 SPRR1A DYRK1A TNFRSF13B FERMT1 ALDH6A1 E2F4 NOS1 DICER1 MTNR1B CCDC51 CHD8 GLOD5 PRKCSH ZNF92 IL3 IRF2BP1 DTX3 TMED10 ZNF20 RPS6 SLC19A2 GMNN PRAMEF12 PDE11A SEC24D TULP1 TNXB LRRC8A CLCN4 USP24 XPO4 TAF11 GRINA DLX2 ZFTRAF1 IGFBP5 PRDM11 PCDHGA3 PDIA3 MEX3A EXO5 ANO2 TRMT61A CCL17 PMP22 ZNF227 MUC2 FLOT1 KLK10 DNAJB1 DENND6A ADRA2A RGL2 SCO2 CXCR3 SAG ARSL CLEC10A TMEM125 WBP11 UCN GDAP1 CHI3L2 MYCL SYNRG FBXO17 GRB14 NRGN UBL5 ARF4 ATF2 CCDC9 IL25 AP1M2 SLC12A7 EXOSC2 DSEL VPS37D UTP20 SOCS6 MSL1 SAFB MED29 TM6SF1 KRT9 CSN3 GALNT4 NSDHL RANBP10 TOMM40 L3HYPDH CCND2 WDR73 CHD4 GOLGA2 KRAS DNASE1 KRT14 SOAT2 ARIH2 ASIP SIRPB1 PDE4C ZNF280B LRRC75B LHX3 WDFY2 TFF2 USP14 NECTIN1 C12orf42 NAT8 URI1 TRAM1L1 PTCRA ZNF175 RAX PCDH19 H1-8 SPIDR ZNF300 RBBP9 SINHCAF VPREB3 KLK1 ZNF610 APOBEC3G RALGAPA1 FCN1 EFNA2 ACTL7A CCNL1 MATCAP2 PRKD2 SET SPIB PPARGC1B EID2 CYP1A2 TOR1AIP1 FASTKD4 CRKL THAP10 SH3GL3 IFT81 TRAIP PAX1 HIP1 LRFN3 GALNT13 NSD3 UCN2 CACUL1 EPHA8 FASTKD2 CCT2 FOXA2 CPXM2 FUT1 SLFN5 DSCAML1 IRAG2 KIF26A NIF3L1 TMPRSS5 GNL2 LY6G6C FAM186B SSTR2 MYCN EDAR TMEM67 RBSN PKDREJ IGFALS TBX6 ZNF34 FGF18 CYP2W1 UPB1 CDH3 MAP3K8 ZNF134 KRT1 DKKL1 VIRMA CASP4 MARCKS SLC39A9 JADE3 COX7A2 DIP2C TMEM170A ANP32A BTAF1 RFXAP CRH NCAN CTAG2 ENKUR TAF3 RFX2 ZNF296 CENPU YPEL2 ZSCAN5A GABRB3 ADH7 FAM32A GNAZ PREP ZNF280C PRR14L PABPN1 DCT TM2D3 RAB40C CIDEB IL34 MROH2A GJA9 ZMYM4 SLC28A1 HCK DOP1B TRIB2 DEPDC1B HSF4 PHOX2A ADPRH ZNF688 LYPLA1 SPCS1 DNAJB5 RBM42 ZNF75A FEM1A DES HNRNPH1 DPYD PKN2 TRIM9 PCSK5 FOXS1 ATXN7L2 CDA PTCH2 OR6V1 NUP160 SLC38A2 NUP43 LTN1 KRT76 GHRHR SOCS7 SPP2 ZNF253 GSTA4 PRPF6 COL2A1 SEMA6D RAC3 NAT9 EREG SLC4A7 ATG13 IPO8 SLC13A2 ELP3 SAMD4B RNF7 CASP2 OR2G2 ATP10D TTLL10 FOLR3 P2RX6 ZNF490 CLEC5A CLPS AK9 ESPL1 KRR1 CKAP2 RSF1 CREB1 MESP2 KHDRBS1 BCAM SCAMP3 FGD2 PABIR1 DPH3 TSGA13 CD209 NEK3 TRIM23 KCNA2 TMEM41B ZNF556 LOXL1 KCNJ12 SP110 ZNF486 PLEKHH1 PCMTD2 MMUT NPAS1 PHF14 UBE2NL RIPOR3 HPS6 CHRM4 RARG TMEM218 H1-5 RIDA PHC2 DNAJC3 TBL1XR1 ZNF780B WDR90 LTK CASC3 SERPINA10 NUDT3 MVP CD19 RAD54L FNDC8 SWT1 NAALADL1 FAM91A1 ZNF763 ZNF324 PNPLA6 FURIN PHLDA3 NEU2 P2RX1 PAIP2B MYH13 TMEM33 ATF7IP2 GLP2R ZKSCAN3 KIF20B AKAP1 AP1B1 JAG1 LMAN1L NFIC GJA3 TRA2A THOC2 FBXW4 LINS1 AMER3 ELOB IL1RN MTHFD1 WDR19 POU3F3 SSRP1 DDX51 ARHGAP30 KCNN1 HIPK2 PTPN1 DLC1 FZR1 ZNF362 MASP2 MEF2B B4GALT4 KHSRP RNF138 SLC7A4 MMD2 ACSM1 CHRNE ACP4 SASS6 RBPMS2 FTSJ1 DENND11 SLC15A3 AP4S1 OR2J3 ZNF441 SETDB1 MTA2 EPPIN POLG2 WDR17 CEP78 STIM1 BRD4 HOXD13 PSMA2 STRN ZNF777 ITPRIP ZSCAN16 HLA-G CNOT3 PRMT2IP EPB41 BOD1L1 OR3A3 MAP3K10 CSRP3 MEF2D CDHR2 CSHL1 DNHD1 EPS15L1 INTS9 TNRC6A HECA M6PR SLC2A10 BTLA KCNA4 KCTD7 SUN5 HLA-DPA1 LHFPL2 DCST1 KLHL7 SFXN2 TNNI2 ZNF254 CBLL1 MICU1 MYCBP2 PTPN21 ZBTB17 NTAQ1 NPHP3 KLHL24 BEX5 PURG NUDT4 UBE2O USF2 AMHR2 LRMDA CRB1 PCF11 RGS7 AVPR1B TKTL1 ADAMTS17 MTRFR ARHGEF12 ANKRD12 RSRP1 AADAC PDLIM5 SLC44A4 MYO9A FAM163A RFC1 IL2RB MYO15B ETV1 NR1I2 NKAP NR4A1 DCAF8 TIMM23 NUP54 SLITRK2 SOX11 TCF4 DUSP12 CDT1 MAGEC2 MRE11 THAP12 CCL13 SUPT6H OR5AS1 PSMA3 TMED4 PLXDC1 GFOD2 SYK GIP KPNA4 SLC19A1 YY1AP1 NLGN1 CTSB SLC2A13 TNFSF18 DAAM2 IRAG1 DRD1 GON4L SMYD4 PCBP2 CYP11B2 FLT3LG RAPGEF4 TXLNA LINGO2 MINPP1 HAAO BRPF1 FMO1 SCARF2 NOP10 PNPLA2 NKRF PRRC1 MTSS2 COIL RAD54B MYBPC2 HTRA3 HLA-DRA ZNF287 NUAK1 MARK2 ZNF219 CUZD1 PSME3IP1 VBP1 RUNX1 GZF1 CREB5 INO80D EPHB3 SMC3 GPN1 NCAPG GRM4 SAPCD1 TFDP2 CEACAM21 RNFT2 KCNQ1 ZCCHC10 WT1 CASR OSBPL11 FAM117B FGF16 GCG FBXO3 DUSP3 CELF3 FGF21 ING3 UBTF BRCA2 SFTPB PHIP TAF2 SPRY2 ARPC5 RFX4 SERPINB1 TMTC2 C2orf42 PHF21B GLRA2 ANAPC1 RNF2 PPP4R2 ZNF138 FAT2 CPNE9 SLC6A3 PTK2 NT5DC1 PVALB RRM2 TOP1MT CIZ1 APOC4 CXCR5 ANOS1 CHST9 CLPX WASF2 ZNF776 CDKN2D RASGRP2 UBA1 MXD3 S100A13 RASA1 UIMC1 FBXO11 GNAQ USP28 RDH16 LMBRD1 CACNG5 ZSCAN31 CUX1 SHC2 VAMP5 CLDN14 LBP PRRX1 MAFK NPR1 ACTL6A EYA3 MED6 TSEN15 AK5 LIX1 CNN3 BCL11A AKAP8L APOA5 PSD ARHGAP17 DGKQ HHLA2 TNK1 EDNRB RHAG ANGPTL2 SLC49A3 FUT4 MUC13 LBX1 ZNF41 RNF185 NLRP3 TROAP BMP4 KMT5B TMEM198 SCRT1 ATAD2B ZSCAN10 OSTC MMP19 KRIT1 CACNA1A CCT8 CELF5 CDK2AP2 UBQLNL CPNE6 PCDHB10 KHNYN DMAC2L MYO1C ABCA1 WDR24 YPEL4 POLB FAM120C GPATCH1 GTF3C3 MLYCD TRIM3 VTA1 LAMP2 SFRP1
